Paper: PMC4618059
Gene lists read by software from the paper's tables and supplementary files (Rummagene). Names were converted to human gene symbols, whatever the organism studied; row order is not kept.

Column: pone.0140872.s003.xlsx-Karnik_2221_Table2_Significance-Unnamed_10
Caption: and 210 proteins were identified in HEK293, HL-1 and cardiac tissue lysates, respectively (S1, **S2**)  MS data from the pull down assay with HL-1 lysates.List of all the proteins identified by MS in the elution fractions of resin alone and Ct bound resin from the pull down assay with HL-1 lysates. Data is provided as an excel file along with the spectral counts, normalized spectral ratios, protein accession numbers and additional annotations.(XLSX)  Click here for additional data file
Genes (493): CDC42, DECR1, UCHL5, MCM6, DRG1, HSPB6, RCC2, ANXA6, VAPA, SACM1L, SRSF7, PDIA3, HDAC1, RALA, CBR4, COPG2, MYL6, ELAVL1, LSM12, ARPC4, SMC4, RFC5, RBM39, BAG2, LETM1, HSPB1, PEBP1, FDPS, IPO5, CHD4, PSMD8, RAB1B, MYO1D, RAB10, PPP1CB, MAP1B, RHOA, SNTB1, OTUB1, MYH14, MYH10, VPS4A, COPG1, HSPA9, RAB8A, HMGB2, TPM1, PHGDH, PMVK, PPP1R3A, SND1, EIF3E, STIP1, STUB1, CNPY3, FLNA, PRDX6, PABPC1, SPTBN1, DDX1, EHD4, PARK7, PECR, CSRP2, ABCE1, PCBP1, HNRNPF, AP2B1, QKI, PUF60, ATP5PO, ANXA5, PPIC, RTCB, AIMP2, PSMD4, CBR1, SHOC2, SGCD, EIF3M, BZW1, ALDH18A1, RAN, DLG2, ETFB, IGBP1, RBM8A, ACSL1, KHSRP, PCCA, KIF5B, RBM24, SF3A1, PTBP2, ACADS, VAC14, CALU, HNRNPD, MPP2, MLEC, MPDZ, CCT6A, HTRA2, GET4, PPM1G, CHP1, RAP1B, CSRP1, MATR3, BZW2, GLRX3, ADPGK, ARF6, ERP44, P3H1, CAPZB, EIF3L, SMC3, RTN4, COPB1, ABHD6, IVD, SUGT1, FHL1, HK2, AP2A1, HTRA1, MCCC2, F11R, DHRS1, DDX6, CUL1, SRSF1, SAR1B, SGCB, CAVIN1, FKBP9, PSMD2, NUDT21, ILK, ILF2, HSPB8, ARCN1, GRWD1, MOGS, ALDH2, APMAP, NUP93, PRDX4, SKP1, RALY, PCCB, RAB5C, PSMD1, CASQ2, PYGB, PAFAH1B1, CALR, BAG3, RAB2A, ASAH1, HNRNPU, RBPMS, SNTG2, DDX3X, UQCRC2, SNX27, HAT1, HNRNPM, ERP29, EEF2, MYH7B, IDH3A, COMT, CPNE1, RCN1, MYH6, TBCB, SGCG, CRYAB, RRAS2, PLIN3, PRDX3, ACBD3, UQCC1, MSTO1, STAT3, TIMM44, HMOX2, PDIA6, TPT1, EEF1A1, STX12, MAGI1, NUBP2, PPP1CA, EEF1G, ARF5, NME2, MAGI2, PDCD6, CRIP2, COQ5, EIF3H, RCN3, RFC4, DDX17, CARM1, EXOC4, ANXA2, CDK1, NCEH1, CNN2, CLIC1, BTAF1, VBP1, SNTB2, RCN2, EDC4, HMGB1, COPZ1, PPIB, BCAP31, SAE1, BAX, PSMD5, POLR2B, ASNS, PURA, TRIM28, SRPRB, COQ7, COPA, MLF2, PURB, GNA11, AHCY, HSPA5, FKBP4, PSMD7, TMX1, CUL5, ACTN2, MCM4, CSE1L, MYL9, UPF1, RGS11, RAB6A, SMC2, ACTN4, LMAN2, PON3, VPS35, TFRC, SCRIB, COPS4, RAB5A, ARL8A, ACOT7, G3BP1, NPM3, NUDC, COPE, ACTG1, TIMM50, BTF3, RPN1, LAMP1, MCM3, EIF3C, TGM2, SDF2, MSH2, LDB3, DLG1, EIF3G, USO1, PSME3, ACTN1, TIAL1, ACOT9, UBE2C, MCAM, CAND2, ADGRB2, RAB7A, TPD52, PTGES2, OPA1, BDH1, YKT6, RTN3, ARL8B, MYO1C, GNE, HYOU1, UBL4A, SRP68, HADHA, TPD52L2, FAS, ACACA, CAND1, NEXN, ECI1, AHSA1, CYB5B, EEF1D, LNX1, U2AF1, DHX9, TRADD, SF3B3, VWA8, EEF1B2, MSH6, ACTA1, KIF15, MBNL1, SRSF3, SEC13, STBD1, LAMP2, ISYNA1, EMD, GNAI3, ACLY, HCCS, SYN2, ARF1, SNRPA, ACADM, UQCRC1, RAB14, TXNL1, UBR4, EHD1, RAB5B, BUB3, COQ8A, GID8, PBDC1, STRAP, ELOB, GNAI2, DCTN2, GFPT1, ALDOA, DLD, TOMM34, NOMO1, PGAM1, FLNC, OAT, ADRM1, DMD, EIF3K, PDIA4, RBBP4, MCMBP, PRDX2, TP53, PALS1, COPB2, GFM1, DNPEP, EIF3B, NOB1, MYH9, NSF, ACSF2, EIF3F, TMOD1, HMGCL, ACAA1, PDK3, ACTB, SFPQ, RBM3, PCBP2, ATP5PD, MYH7, PYGM, MPP7, PCNA, MGLL, MCM7, PSMD9, DHX15, PSMD3, HNRNPL, SPTA1, TJP2, MCM2, ARPC3, PGK1, GPD2, P4HA2, RAB9A, CHMP6, ATXN10, MTAP, RALB, GPX7, PSME1, GDPD1, RAC1, PRMT1, CLPP, PRPF19, HNRNPK, NCAM1, ARL1, UMPS, CDC37, RBBP7, RFC2, SPAG1, PRDX1, TRAP1, RDH11, P4HB, FHL2, C6orf58, IPO7, CPT1A, COQ6, ATP6AP2, GPD1L, TPP2, LDHB, GANAB, CLIC4, ALG5, EIF3A, MYO15A, RAB18, NSDHL, KPNB1, CDK5, USP9X, LDHA, RAB35, RAB1A, PHB1, EIF3I, RFC3, LGMN, AIFM1, CPT2, LNX2, ETFA, DDB1, VCAM1, MYL3, ARF4, TLN1, TKT, MYL1, CAVIN2, ACADL, IRAG1, HNRNPC, AKAP8, COQ3, HPRT1, HADHB, RPL14, DAG1, MCCC1, LIN7C, NEDD4, TSN, SRRT, NONO, ACAT1, SGTA, PA2G4, BCAM, PSMD6, UBE2H, PPIA, TUFM, ALYREF, CLPB, TPM2, DCAKD, FLII, PYCR2, ACSL4, CDK2, COQ9

Column: pone.0140872.s004.xlsx-Karnik_2241_Table2_Significance-Unnamed_10
Caption: proteins were identified in HEK293, HL-1 and cardiac tissue lysates, respectively (S1, S2 and **S3**)  MS data from the pull down assay with cardiac tissue lysates.List of all the proteins identified by MS in the elution fractions of resin alone and Ct bound resin from the pull down assay with cardiac tissue lysates. Data is provided as an excel file along with the spectral counts, normalized spectral ratios, protein accession numbers and additional annotations.(XLSX)  Click here for additional data file
Genes (112): RDH13, RAN, MYG1, PARK7, ASAH1, UQCRC1, ACTC1, PCBP1, HBB, BDH1, TGS1, GSTK1, UQCRC2, EEF1A1, EHD2, DLD, ARF1, SNX27, HSDL2, CRYM, COQ9, ETFA, MCCC2, PGS1, DIDO1, TUFM, RAB1B, FLNC, GCDH, ACTG1, HSPB1, TNNC1, CSRP3, MYH7, ARF4, TGM2, CAVIN1, ACADM, DCD, ETFB, APOA1, FHL1, FIS1, SNTA1, HMCN1, PRDX3, ATP5PO, DECR1, PCCA, TNNT2, SCN2A, TPP1, CPT1B, ACAD8, GPD1L, ECI2, PRDX2, COQ6, MCCC1, TPM1, ACOT9, IDH3B, PYGB, DSG1, IDH3A, DUS3L, RAB7A, PLIN4, MT-CO2, HSPA9, EHD4, ATP5MG, ATP5PD, LDB3, PRDX1, MAGI1, ILK, EEF2, DLG1, HSPA8, PTGES2, CRYAB, DCN, RAB14, PCCB, ANXA2, FLNA, PDK1, TNNI3, CPT2, KAT6B, GYS1, MPDZ, HADHB, ACSL1, SERPINA1, PRDX6, ACACB, HSPB6, HSPA5, AIFM1, MYL3, COQ5, HADHA, HSD17B10, LMNA, CASQ2, ACAT1, CRIP2, F13A1, LDHB, DTNA

Column: pone.0140872.s004.xlsx-SC_10_Ratio_10_to_INF-Unnamed_10
Genes (12): ACACB, TNNI3, HMCN1, ARF1, ACOT9, EEF1A1, DLG1, PRDX1, SNTA1, HSPA5, MAGI1, SCN2A

Column: pone.0140872.s002.xlsx-Karnik_2038_2055_Significance-Unnamed_10
Caption: 1000 and 210 proteins were identified in HEK293, HL-1 and cardiac tissue lysates, respectively (**S1**)  MS data from the pull down assay with HEK293 lysates.List of all the proteins identified by MS in the elution fractions of resin alone and Ct bound resin from the pull down assay with HEK293 lysates. Data is provided as an excel file along with the spectral counts, normalized spectral ratios, protein accession numbers and additional annotations.(XLSX)  Click here for additional data file
Genes (464): LDHB, RBM4, PGK1, KIF11, RHOA, SCRIB, GCN1, ASAH1, RALA, KPNB1, FAS, GBF1, EIF3C, RFC4, VDAC1, HNRNPL, SYAP1, BAG2, DDX1, CCAR2, SET, DNM2, RAB2A, CALU, EIF3F, LIMA1, TIMM44, PCCB, HNRNPK, RRM1, HNRNPF, HADHB, PDIA6, SLK, PA2G4, MPP7, PSMD3, SMC1A, ANXA2, NAV1, EEF2, PDIA4, FLII, C1QBP, CNN3, EDC4, SNX27, DLG1, RAP1B, SAP18, EIF3I, ATP5PO, HSPA5, ALDOA, SCYL2, PHGDH, MPP2, RTN4, CDC42, DDX17, IDH3A, MTOR, BASP1, PUF60, PCBP1, SAR1A, SEC63, MAGI3, APMAP, SMARCB1, GPD2, LARP1, NONO, SMC4, EIF3E, RBM14, ETFB, PPP1CA, SF3B3, TRIM4, SORBS3, LIN7A, SYK, DDX41, MSI2, PRPF3, CADM1, CALR, KRT35, RAD50, POLR2A, PRPF19, HNRNPU, LNX2, COG5, RFC2, MCM3, EMD, RPL14, MYH10, MCM7, RALY, WNK1, AIFM1, DHX30, RGS11, CDC5L, ACSL4, EIF3A, HMGB1, NUP85, ZFR, SNX2, FBXO22, MATR3, RCN2, CLINT1, PGAM1, TKT, ACACA, COPB1, EEF1B2, ARL8B, EEF1D, DDOST, RNF40, CD99, PABPC1, DPM1, PHB2, DHX29, EIF3B, CPVL, MYO1D, NME2, NPLOC4, ACTA1, RBP2, UPF1, DTNB, SPAG1, PPIA, SRP68, RAB9A, P4HB, KPRP, GET4, PRSS3, RAB18, EIF3H, PTK7, PSMD8, PSMD6, RDH11, DNMT1, PCCA, COPA, RFC3, STIP1, STAT3, NEK1, ILF2, DVL2, PRPS1, UCHL5, DDX21, KRT84, KIF14, DCTN1, AP2A1, MYO1B, MCM6, TPR, STRAP, NCOR1, BUB3, ACADM, AIMP2, MAGI2, PTCD3, RAB14, BAX, DSC1, PSMD2, FKBP8, WDR5, XRCC6, MIF, LRBA, AGPS, SCYL1, SUGT1, SF3A3, ADAR, PARP1, LDHA, LMNB2, KRT36, RAB1B, HNRNPD, RBM10, AP1B1, PHB1, RTCB, LMAN1, TIMM50, MPDZ, POLR2B, GOPC, DCAF7, HSPA8, PSMD7, PRDX6, RFC5, BAG6, HNRNPM, CHD4, RAB7A, DCD, RAB4A, PPIB, DTNA, EEF1G, PEBP1, HSD17B10, UQCRC2, KTN1, XPO1, UBB, SNTB2, VWA8, ESYT1, PSMD1, ARF4, SKP1, APOL2, PRDX1, CLPX, UCHL1, CNOT1, STX7, UFD1, BRD2, RBM25, ARF5, TOR1A, RAB10, DHX9, MYH9, ELAVL1, ACSL3, ARL1, NTPCR, ARF1, NOLC1, MYO1C, RCN1, MLH1, KRT83, CAP1, HACL2, PARD3, PYCR2, TRRAP, MT-CO2, AIMP1, ARCN1, AP3B1, HACD3, FLOT1, PARK7, MOGS, XPO5, AGK, NUMA1, SMC2, HDAC2, SUPT6H, DDB1, HADHA, USP9X, LNX1, SF3B1, ILF3, COPB2, STAU2, CCT6A, RBBP7, BCAP31, RAN, FABP5, EVPL, MSH2, MYL6, UBR5, NASP, CKAP4, VPS35, AP1G1, NUP88, SRP54, SAE1, SF3A1, SP110, COPZ1, RNF20, PRKDC, CKAP5, PLIN3, ACTN4, RAB8A, MSH6, RAB5B, OAT, MCCC1, RAB5C, LAMP1, U2AF1, LMAN2, NOMO2, NOS1, GFPT1, SCO2, MCM4, TRIM28, SPTBN1, RBMX, RPN2, FLNA, QKI, TMX1, RPN1, MAP7, ABCF2, EIF3M, PALS1, FIS1, GALK1, DDX20, ETFA, FUBP1, FUBP3, IGF2R, RADIL, ACAT1, MCM5, UBA1, SDHA, NUP54, MCM2, BZW1, SRSF3, RTN3, HAT1, ZMPSTE24, SRPRA, PRDX2, MOV10, SPAG9, CBX3, RAB1A, GNAI2, DHX15, TJP2, PODXL, SGTA, EEF1A1, WBP11, KIF5B, ADRM1, SAR1B, GANAB, DDX5, GIGYF2, MUC5B, VAT1, PSMD4, SDHB, HNRNPC, SMC3, GNAI3, PRPF31, NUP98, UBE2Z, PDIA3, FLNB, EMC1, KRT82, PABPC4, SRPRB, NPM1, DSG1, AP2B1, CAND1, MAP1B, PRDX3, CSE1L, KHSRP, UBXN4, CDK1, PRMT1, DCTN2, PTBP1, AHCY, EWSR1, ALDH18A1, MCCC2, IPO4, RAB5A, NUP93, RAB13, ENAH, SRP72, COPG2, ACTG1, FKBP4, CSDE1, RAB6A, HSPA9, SNTA1, KRT85, TLN1, TRAP1, EIF3G, SFPQ, IDH3B, PPM1G, PCNA, PCBP2, RAB21, CDC27, CBR1, KDM3B, SCFD1, CSTF3, IRS4, ATP5PD, TUFM, PTGFRN, SND1, LIN7C, RAC1, SFXN1, NUDC, VAPA, CPSF1, PSME3, UFL1, SNRPA, DRG1, TMED9, TPM3, ALYREF, NSF, TGM3, F11R, SPART, EPS15, ACACB, LMNB1, TFRC, PUM1, NSDHL, DDX42

Column: pone.0140872.s002.xlsx-SC_10_Ratio_10_to_INF-Unnamed_10
Genes (22): SNTB1, LIN7A, DLG1, DTNA, MAGI1, DDX21, RPL14, DMD, SNTB2, SCRIB, MPP7, SNX27, MAGI3, PATJ, MPDZ, LNX2, LNX1, PALS1, DTNB, SNTA1, LIN7C, CPVL

Column: pone.0140872.s005.xlsx-Gel-2_Ln-1_Ln-2_WT-Significance-Unnamed_12; pone.0140872.s005.xlsx-Gel-2_Ln-3_Ln-4_dPDZ-Significan-Unnamed_12
Caption: (Fig 5D). A total of 875 proteins were identified by MS in these regions (**S4 Table**)  MS data for the validation experiments from WT and ΔPDZ-MAS expressing HEK293 cells.List of proteins in the 75kDa to 150kDa molecular weight range (areas marked on the protein gel in Fig 5D) identified by MS in the detergent resistant and detergent soluble fractions of membrane preparations from WT and ΔPDZ-MAS expressing HEK293 cells. Data is provided as an excel file along with the spectral counts, normalized spectral ratios, protein accession numbers and additional annotations.(XLSX)  Click here for additional data file
Genes (449): NAA25, HGS, DAB2, XPO7, HIP1, SUN2, MCM6, PSMD1, CASC3, DSC3, SYMPK, IRS4, NUP93, RBP2, RBP1, DHX57, DDB1, POP1, TOP2B, CUL2, SPART, XRN2, MYO1D, DNMT1, PRDX4, HADHA, DDX18, JAK1, PKP3, EPHB4, WDR11, EPS15, STT3B, PKN1, AP1G1, MSH2, LARP1, GIGYF2, ASPH, CAND1, NASP, NCBP1, RBM28, HSPA8, NSUN2, SUSD5, LARP4, EWSR1, PCBP2, TMTC3, MCM2, SPTBN1, NEMF, MET, COPB1, NAT10, EXD2, PTPRF, APLP2, PRKDC, NEFM, ACTN1, COPA, MICU3, UPF1, DDX3X, EIF3B, EPHA2, RINT1, SF3A1, STIM1, CUX1, HNRNPM, ITSN1, DHX15, IPO9, RBM15, NRP1, EFR3B, DSG2, EMC1, MICU2, CADM1, ADGRL2, CSE1L, ABCB7, PNPT1, TAOK1, APOB, HM13, TRMT1L, PARP1, ATG9A, SF3B3, CKAP4, WDR6, STON2, PYGB, RPN1, SNX19, PLCB3, EFR3A, EXT2, TP53BP2, PKN2, CCAR2, ILF3, ITSN2, THOC2, SRBD1, TBL3, FCHO2, PELP1, C2CD5, NEK9, CLGN, SUN1, NUP88, SV2A, VPS51, SGPL1, CNNM3, WDR3, TUFM, KIF14, GLE1, XRCC6, COPG1, NRDC, CD2AP, ESYT1, TYW1, DDX27, ATAD1, WRN, SF3B1, GYS1, ALCAM, KIF11, UBTF, EIF3C, STIM2, PDPR, DHX30, VWA8, SMC1A, TAF15, KRT85, MICU1, PTPRK, PDE8A, CLCN5, NUMB, XPOT, SKIC2, TOMM40, PLCD3, ACTG1, IPO5, SMC2, NOC2L, MATR3, FAS, FXR2, TRIM28, LMNB1, EIF3A, NUP98, DTNA, ADD1, EXOC1, IPO11, PALS1, MCM4, REPS1, ALDH18A1, RFC1, SSRP1, PPIG, ELP1, NOMO2, COPB2, VDAC3, EXTL3, UFL1, MCM3, NAA15, CENPE, ADCY6, TRAP1, VAC14, MCM7, LAMP1, XRCC1, EGFR, NPM1, SMC3, CDC5L, SUPV3L1, POLR2B, GFM1, TBCD, ABCD3, TYK2, TMF1, AKAP1, ENPP4, BAZ1B, SLTM, MYO1C, EEF2, HNRNPU, UBB, GIT1, CSDE1, PLD2, RPN2, UBE4A, PIK3R2, SUMO1, STAT1, HNRNPR, RFTN1, MYO19, UHRF1, MAS1, RHOT2, SPECC1, DDX20, AP2A1, AP3B1, PIGO, SCRIB, ZW10, HK1, GPC3, SNX14, FANCI, SND1, HSPA5, MOGS, NRCAM, DDX1, EPPK1, AP3D1, XPO5, NCAM1, NOP2, PKP4, DDX50, GLDC, CNTN1, PTK7, KTN1, STRN, DCTN1, CNNM1, DAG1, DNM1L, PTGFRN, PWP2, TNPO1, QSOX2, FAF1, KPNB1, IPO4, CHD1L, VPS35, TTC7A, GTF2I, INSR, SKIC3, VPS18, ENPP1, AP2B1, ROCK1, BCAM, FAM234A, KRT35, ASPG, DDX23, PEX6, CHPF2, P3H1, IPO8, TPBG, HIP1R, LSG1, PEPD, ABCB6, TPP2, HK2, FARP2, EDEM3, RTN1, PTPRA, PLOD2, SRPK2, DHX9, EDC4, CLINT1, GAA, PLOD3, TJP2, PLOD1, MMS19, TBK1, PSMD2, CALD1, EXOC2, ROR2, CEBPZ, RRM1, ECE1, PVR, RAD50, EXOC3, PIGN, ABCC4, HSPA9, PALD1, PEX1, PSD3, KIF23, CPSF4, VDAC2, NLRX1, PUM1, RRBP1, PABPC1, CMC2, ADGRL1, DDX46, RAI14, MOXD1, KIF5B, DLG1, ADAR, ANO6, DNM2, PABPC4, GPD2, NID1, SAFB2, BMP2K, ACTN4, NSF, AP1B1, DSC2, ESYT2, EPN1, KRT82, AIFM1, NIBAN1, SCYL2, DDX21, LZTS2, EPHA7, PREP, IPO7, TSR1, RPTOR, RPA2, KRT36, KHSRP, SUPT20H, KRT83, EEF1A1, NEXN, MIB1, DDX24, UBA6, OSBP, DHX36, LRCH2, FARP1, DMD, SOAT1, PKP2, MRE11, LETM1, GLCE, GANAB, SDHA, EXOC8, U2SURP, PPP4R1, ITGAL, FXR1, MPRIP, PDIA4, PALM2AKAP2, COG7, ERAP2, HERC5, SAFB, TCTN3, NFXL1, ATP6V0A1, SRRT, LONP2, LAMP2, SRPK1, IDE, CHERP, RBM25, ABCF1, WDR48, PARD3, CUL1, AP2A2, LIMA1, CKAP5, TMEM259, TRPM4, SEC63, TOP1, DVL2, TCF20, XPO1, CEP68, MYH9, PIGG, MOV10, RHOT1, CUL4B, RRP12, ADD2, FMR1, GNS, SF3B2, WFS1, FLII, MFN2, AASS, SFPQ, EXOC4, ASCC2, SRSF4, BAG6, PYGL, GOLM1, TFRC, COPG2, P3H3, AMOT, MYH10, LRP2, BTAF1

Column: pone.0140872.s005.xlsx-PDZ_hits_SC_10-Unnamed_8
Genes (6): TJP2, PALS1, DLG1, PDZD8, CPSF4, SCRIB
